Paper: PMC10643106
Gene lists read by software from the paper's tables and supplementary files (Rummagene). Names were converted to human gene symbols, whatever the organism studied; row order is not kept.

Column: mmc1.docx-0-Gene_name
Caption: Multimedia component 1
Genes (20): DLL4 INSYN2B TTC9 SLFN5 IL6 PSG6 VIPR1 CXCL2 SAMD11 SULT2B1 LRRN4 LYPD6B ANXA8L1 LGR5 LRRC32 CFB OLR1 BEST1 HMGA2 KLHDC7A
